Paper: PMC12266502
Gene lists read by software from the paper's tables and supplementary files (Rummagene). Names were converted to human gene symbols, whatever the organism studied; row order is not kept.

Column: main.nxml-Table_1-Symbol
Genes (14): MYL6 CCT2 CCT5 HNRNPAB GBF1 VCP SQSTM1 CCT6A ZCCHC8 SEC24B CCT7 COMMD2 VPS53 LPXN
